Paper: PMC7146966
Source: Rummagene, which extracts columns of genes from supplementary tables. Genes are given as human symbols even where the study used another organism, and not in the table's order.

Column: 40104_2020_Article_439.nxml--Gene
Caption: as templates. Information of primers and the corresponding PCR products is depicted in Table **1**  Primer sequences for the RT-PCR and q-PCR analysesUCHL1PLZFTHY1VASADAZLCXCR4SV40PCNAGAPDHHPRT1KITSTRA8
Genes (11): DAZL HPRT1 KIT DDX4 THY1 STRA8 GAPDH ZBTB16 UCHL1 CXCR4 PCNA
